Paper: PMC10972715
Gene lists read by software from the paper's tables and supplementary files (Rummagene). Names were converted to human gene symbols, whatever the organism studied; row order is not kept.

Column: main.nxml-Table_4-Unnamed_0
Genes (33): IDH2 BRAF CBL ASXL1 ETV6 SF3B1 KIT CSF3R SRSF2 SETBP1 DNMT3A IDH1 JAK2 BRCC3 EZH2 KRAS PTPN11 ETNK1 TET2 ZRSR2 PPM1D RUNX1 ASXL2 NRAS CUX1 SH2B3 MPL PHF6 NF1 STAG2 TP53 BCOR U2AF1

Column: BLOOD_BLD-2023-021199-mmc2.xlsx-Table_S2_4-Unnamed_0
Genes (33): CBL PHF6 ASXL2 BRAF RUNX1 IDH2 BCOR CSF3R TP53 BRCC3 SETBP1 STAG2 JAK2 SRSF2 U2AF1 ETV6 KRAS KIT NRAS SH2B3 DNMT3A MPL ETNK1 NF1 TET2 SF3B1 ASXL1 IDH1 CUX1 EZH2 ZRSR2 NPM1 PTPN11
